Paper: PMC4488724
Source: Rummagene, which extracts columns of genes from supplementary tables. Genes are given as human symbols even where the study used another organism, and not in the table's order.

Column: viruses-07-02757.nxml--Unnamed_0
Caption: viruses are targeted by particular isoforms of APOBEC3 depending on their modes of replication (**Table 1**)  Summary of the anti-viral activity of the different APOBEC3 isoforms. * It has been recently shown that A3A can also edit RNA transcripts [79]A3AA3BA3CA3DEA3FA3GA3H
Genes (6): APOBEC3B APOBEC3C APOBEC3D APOBEC3F APOBEC3G APOBEC3H
